Paper: PMC7878838 (part 2 of 8)
Gene lists read by software from the paper's tables and supplementary files (Rummagene). Names were converted to human gene symbols, whatever the organism studied; row order is not kept.

Column: mmc7.xlsx-Tab_a-blue
Caption: are enriched in DEGs for MONs versus ORGs at one or more time points (**Table S6**)  Table S6. WGCNA Analysis in MON and ORG Samples at TD2, TD11, and TD31
Genes (1065): ABAT, ABCA2, ABHD16A, ABHD6, ACADS, ACKR1, ACTR1B, ACVR1B, ACVR2A, ACYP2, ADA2, ADAM11, ADAMTS17, ADCY1, ADCYAP1R1, ADGRB1, ADGRD2, ADGRG1, ADRA2C, AFF2, AGAP1, AGAP2, AGBL3, AGBL4, AGER, AGL, AGO3, AIM2, AIP, AKR1E2, ALDH1A2, ALDH5A1, ALK, ALKBH2, ALKBH7, AMIGO1, ANKFN1, ANKRD16, ANKRD39, ANTKMT, AP1M1, AP3S2, APBB1, APC, APC2, APLP1, APOBEC2, AQP4, ARHGAP19, ARHGAP27, ARHGEF9, ARMC5, ARRDC1, ARVCF, ASB13, ASB4, ASGR1, ASPDH, ASPNAT, ASPRV1, ASTN1, ATAT1, ATL1, ATOH7, ATP6V0E2, ATP8A1, ATP9A, ATXN7L2, AUTS2, B3GALT2, B4GALT6, BACH2, BAIAP2, BAIAP2L2, BARHL2, BBLN, BCDIN3D, BCL2, BDH1, BEND5, BEND7, BHLHE22, BICD1, BICDL1, BIN1, BMERB1, BMI1, BRAF, BRD10, BRF1, BRICD5, BRINP2, BTBD17, BTBD18, BTBD6, BTG1, BTN2A2, BTN3A1, BTNL2, C11orf42, C12orf56, C14orf132, C1QTNF4, C1orf50, C1orf53, C20orf203, C2orf68, C3orf62, C3orf70, C6orf58, C8G, CA11, CAB39L, CABIN1, CABP7, CACFD1, CACNA1C, CACNA1G, CACNA1H, CACNA2D1, CACNB4, CADM1, CADM3, CADM4, CADPS, CAMK2A, CAMK2N1, CAMK4, CAMKK1, CAMSAP3, CARMIL1, CASZ1, CATSPERT, CBARP, CBFA2T2, CBFA2T3, CCDC120, CCDC136, CCDC149, CCL5, CCN6, CD200, CD53, CD99L2, CDC42EP4, CDC42SE2, CDH20, CDH22, CDHR2, CDK9, CDKL1, CDKN1B, CDKN1C, CDKN2AIP, CELA2A, CELF2, CELF3, CELF5, CELSR3, CEND1, CEP95, CERKL, CERS4, CFAP92, CFD, CFHR2, CHGA, CHGB, CHODL, CHRM3, CHRNA3, CHRNA4, CHRNA7, CHRNB2, CHRNB4, CHST8, CIMAP2, CLCN2, CLIP3, CLNS1A, CLSTN1, CLSTN3, CLVS2, CNGA3, CNKSR1, CNOT4, CNPPD1, CNR1, CNRIP1, CNTFR, CNTN2, CNTN3, COLQ, COQ7, COQ8A, CORO2B, CPLX2, CPNE2, CPXM1, CRABP1, CRADD, CRHR1, CRHR2, CRMP1, CRTC1, CRTC3, CSNK1E, CSPG5, CTBP1, CTC1, CTNND2, CUX2, CYP3A4, DAAM1, DAB1, DARS1, DCAF11, DCAF16, DCAF5, DCAF7, DCC, DCLK2, DCTN4, DCTN6, DCX, DCXR, DDX25, DDX28, DEAF1, DENND4B, DEPTOR, DERL2, DET1, DGAT1, DGAT2L6, DGKD, DGLUCY, DHDH, DHODH, DIRAS1, DISP3, DLG4, DLL3, DLL4, DMRT1, DMRT3, DMRTC1, DMRTC1B, DNAJC18, DNASE1, DNER, DPF1, DPM3, DPY19L2, DPYSL3, DRAXIN, DRD2, DSCAML1, DTNB, DTX1, DUSP16, DUSP28, DUSP9, EBF2, EBF3, EBF4, ECEL1, ECRG4, ECSIT, ECT2L, EDNRB, EEF1AKMT1, EEPD1, EFNA3, EFS, EGLN1, EIF3F, EIF4E3, EIF4ENIF1, ELAPOR1, ELAVL3, ELAVL4, ELK4, ELP5, EML5, ENGASE, ENKD1, ENOX2, EPB41L4A, EPB42, EPHA3, EPHB6, EPM2A, EPM2AIP1, ERC2, ERMN, ESPN, ETS2, EVA1C, EVC, EVL, FAIM2, FAM110B, FAM120C, FAM131A, FAM153A, FAM163A, FAM171A2, FAM178B, FAM193B, FAM194C, FAM222A, FAM228A, FAM81A, FAM89B, FAM90A1, FAP, FBXL17, FEZ1, FGD4, FGF13, FGF9, FGFR1OP2, FIMP1, FMN2, FMOD, FNDC4, FNDC5, FOXP2, FOXP3, FRG1, FRMD5, FRS3, FSD1L, FUNDC1, FUT8, FXYD7, GAA, GAB1, GABRA3, GADD45G, GALT, GAS6, GATAD2B, GATM, GCK, GDF10, GDPD1, GDPD3, GDPD4, GHDC, GKAP1, GLCCI1, GLCE, GLRB, GM2A, GNAO1, GNG4, GNG7, GNG8, GOLM1, GPANK1, GPAT2, GPC1, GPHN, GPI, GPLD1, GPM6A, GPR108, GPR162, GPR27, GPR62, GPRC5B, GPRIN1, GPSM1, GPT, GRHL1, GRID2, GRK2, GRM2, GRM7, GSTM1, GSTM2, GTF2IRD1, GTPBP1, H1-0, H3C14, HAPLN2, HBE1, HCN3, HDAC10, HDAC4, HDAC5, HINT2, HMBOX1, HPS4, HS3ST5, HSF2, HSFX1, HTRA2, HVCN1, ICA1L, IDH3G, IFI27, IGFBP5, IGSF21, IGSF5, IGSF6, IHO1, IL18BP, IL27RA, IL3RA, IMPDH2, ING4, INO80B, INSM1, INSR, INTS15, ISL1, ISLR2, ITGB8, JPH3, KAT2A, KAT2B, KAZN, KBTBD11, KCNA3, KCNAB2, KCNB1, KCNH7, KCNIP4, KCNJ11, KCNN1, KDM6B, KHDRBS3, KIAA0232, KIAA0408, KIF17, KIF26A, KIF5A, KIRREL3, KLC2, KLF11, KLF13, KLHL3, KLHL35, KMT2C, KMT5C, KNDC1, KSR1, LAIR1, LGI4, LHFPL3, LHX9, LIFR, LINGO1, LINGO3, LINS1, LMO1, LMO4, LMTK1, LPAR1, LRRC14, LRRC24, LRRC37B, LRRC4B, LRRC55, LRRC56, LRRK1, LRRTM3, LRTM2, LTBP4, LY6G6C, LY6H, LYG1, LYZ, LZIC, MADD, MAMDC4, MAML3, MAN2A2, MAN2C1, MAP3K10, MAP6, MAPK4, MAPK8, MAPK8IP2, MAPRE2, MARF1, MARK1, MASP2, MAST1, MATCAP1, MAU2, MCF2L, ME3, MEAF6, MED9, MEIOB, MEIS2, MEIS3, METTL22, METTL25B, METTL9, MFNG, MGAT4A, MGAT5B, MGST2, MINDY1, MMP15, MMP17, MMRN2, MOSPD3, MPI, MPIG6B, MPP2, MPP3, MRO, MROH6, MROH7, MSL1, MSLN, MTCL3, MTERF2, MTMR1, MTMR7, MTMR8, MTPAP, MTSS1, MTTP, MTUS1, MVB12B, MYEF2, MYO15A, MYO15B, MYO16, MYO6, MYOM2, MYT1, NACAD, NADK2, NAP1L3, NAPRT, NCAN, NCKAP1L, NCOA1, NCOA2, NDN, NDP, NDRG2, NDST3, NDUFB8, NDUFB9, NDUFS8, NDUFV2, NEDD4L, NEUROD1, NEUROD4, NEUROG1, NFASC, NFKBIL1, NGFR, NHLH1, NHS, NINJ2, NKD2, NKPD1, NLRP12, NODAL, NOL4L, NOTCH4, NOVA2, NPAS3, NPDC1, NR1I2, NR4A2, NREP, NRG2, NRG3, NRN1, NRXN2, NSD3, NSUN6, NTN3, NTRK1, NUDT14, NUP210L, NYAP1, OARD1, OLFM3, OPCML, OPRK1, OTUD7A, P2RX3, PAGR1, PAIP2B, PAK5, PAN2, PARD6A, PARP16, PCBP4, PCDH12, PCDH15, PCDHB11, PCDHB2, PCDHB3, PCDHB6, PCDHB8, PCDHGA1, PCDHGA10, PCDHGA11, PCDHGA12, PCDHGA3, PCDHGA5, PCDHGA6, PCDHGA7, PCDHGA8, PCDHGB1, PCDHGB2, PCDHGB4, PCDHGB6, PCDHGB7, PCDHGC3, PCDHGC4, PCDHGC5, PCIF1, PCP2, PCSK2, PDCD7, PDE1A, PDE2A, PDE6B, PDIA2, PDIK1L, PDK1, PDK3, PDZK1, PDZRN4, PELI3, PEX5, PEX5L, PGAP1, PGAP3, PGM1, PGM5, PHACTR1, PHF2, PHF21A, PHF21B, PHOX2A, PHYHIP, PHYHIPL, PIP4K2A, PITHD1, PJA1, PKIA, PKLR, PLA2G6, PLCH2, PLCL2, PLCXD2, PLIN4, PLPP3, PNCK, PNMA1, PNMA5, PNOC, PNRC1, PODXL2, POLR1H, POLR2H, POLRMT, POPDC2, POR, POU2F2, POU3F1, POU4F2, POU6F2, PPFIA2, PPM1L, PPP1R12B, PPP1R17, PPP1R26, PPP1R3F, PPP2R2D, PRAM1, PRDM16, PRDM6, PRKCG, PRKCZ, PRMT8, PROM2, PRPSAP1, PRR7, PRRG3, PRRT2, PRSS27, PRSS33, PSD, PSD3, PSME3IP1, PSMG3, PTGR3, PTK6, PTPMT1, PTPN18, PTPN5, PTPRH, PTPRK, PTPRO, PURG, PWWP2A, RAB11FIP2, RAB25, RAB41, RABEP2, RAD52, RAI2, RALGDS, RALGPS1, RAMP2, RAP1GAP2, RARA, RASD1, RASD2, RASGEF1C, RBM12B, RBM33, RBM44, RBP4, RBPJ, RDH12, REL, REM2, RERG, RFLNA, RFNG, RGS17, RGS2, RGS6, RGSL1, RHOBTB2, RHOT1, RHOU, RHPN1, RIC3, RIGI, RIIAD1, RIMBP3, RIMBP3B, RIMBP3C, RIMKLA, RIMS3, RIMS4, RINL, RIT2, RMND5B, RNASET2, RNF157, RNF166, RNF39, RNF43, RNF5, ROBO3, RPP14, RPRM, RPS6KL1, RSAD2, RSBN1, RSPO2, RSPO3, RTL6, RTN3, RTN4R, RTN4RL2, RUNX1T1, RUSC1, RXRG, S100B, SAMD14, SATB1, SCARF1, SCG3, SCML1, SCO2, SCRT1, SDCBP2, SDR39U1, SEMA4A, SEMA4B, SEMA4F, SEMA6A, SEMA6B, SENP8, SERGEF, SERHL2, SESTD1, SETD5, SFR1, SFTPD, SGCD, SGK2, SGPP1, SGSM1, SH2B1, SHC2, SHD, SHISAL2A, SHLD1, SHLD3, SIAH1, SIRT3, SIX2, SKOR1, SLC12A1, SLC12A5, SLC12A6, SLC13A3, SLC16A14, SLC16A2, SLC16A9, SLC1A3, SLC24A5, SLC26A8, SLC27A3, SLC38A5, SLC39A5, SLC43A2, SLC45A1, SLC4A8, SLC60A1, SLC66A2, SLC6A7, SLC6A8, SLC8A2, SLC8A3, SLC9A6, SLIT1, SLITRK1, SMAD1, SMIM19, SMOC1, SOBP, SOCS2, SORCS1, SORCS2, SOS1, SOX4, SOX7, SOX8, SPATA46, SPINK8, SPINK9, SPIRE2, SPMIP4, SPN, SPSB3, SRCIN1, SRGAP3, SRL, SRRM3, SRRM4, SRRM5, SSBP2, SST, SSTR2, ST18, ST8SIA1, ST8SIA2, STARD3, STARD9, STK32C, STMN2, STOX2, STX18, STX1B, SYCE1L, SYNDIG1L, SYNGR1, SYP, SYT1, SYT11, SYT2, SYT3, SYT4, SYT5, SYT7, SYT9, TAB1, TACC2, TADA1, TAF4B, TAFA2, TAFA5, TBC1D10B, TBC1D14, TBC1D24, TBC1D30, TBC1D3B, TBC1D3C, TBC1D3G, TBC1D3H, TBC1D5, TBC1D8, TBX6, TCAP, TCEAL1, TENM4, TENT5A, TERF2, TEX14, TEX15, TEX264, TH, THAP2, THSD7A, THSD7B, TIGD1, TIGD3, TIGD4, TLCD3B, TLE1, TLK1, TM6SF1, TMCC2, TMEM121B, TMEM145, TMEM151B, TMEM170B, TMEM18, TMEM185A, TMEM191C, TMEM196, TMEM216, TMEM221, TMEM240, TMEM252, TMEM272, TMEM35A, TMEM8B, TMPRSS5, TMTC2, TMTC4, TNFRSF6B, TNK2, TNRC6C, TOP1MT, TOX, TPPP2, TPRN, TRAPPC12, TRH, TRHDE, TRIM68, TSBP1, TSC2, TSHZ1, TSHZ2, TSNARE1, TSPAN5, TSPOAP1, TTBK1, TTC36, TUBA8, TULP1, TVP23A, TXNIP, TXNL1, UBIAD1, UBR3, ULK3, UNC5A, UNC5CL, UNC79, UNCX, URGCP, USP11, USP19, USP21, USP22, UST, VASH2, VAV2, VAV3, VCAM1, VCF2, VGLL4, VMA22, VPS28, VPS37D, VPS45, VPS52, WASHC3, WBP1, WBP2NL, WDR13, WDR82, WFDC2, WNK2, WSCD1, XAB2, XKR7, XPA, YAE1, YJEFN3, YJU2B, YPEL4, YTHDC1, ZBTB22, ZCCHC12, ZCCHC18, ZCCHC2, ZDHHC15, ZDHHC22, ZEB1, ZFAND5, ZFR2, ZFYVE19, ZMIZ2, ZMYND11, ZNF10, ZNF135, ZNF140, ZNF141, ZNF17, ZNF181, ZNF184, ZNF205, ZNF232, ZNF296, ZNF319, ZNF346, ZNF382, ZNF385C, ZNF385D, ZNF428, ZNF436, ZNF467, ZNF493, ZNF512B, ZNF534, ZNF536, ZNF543, ZNF548, ZNF550, ZNF566, ZNF573, ZNF610, ZNF669, ZNF677, ZNF688, ZNF737, ZNF76, ZNF770, ZNF782, ZNF784, ZNF836, ZNF878, ZNF879, ZNF91, ZPBP, ZSCAN1, ZSCAN18, ZSWIM5, ZYG11B

Column: mmc7.xlsx-Tab_a-brown
Caption: are enriched in DEGs for MONs versus ORGs at one or more time points (**Table S6**)  Table S6. WGCNA Analysis in MON and ORG Samples at TD2, TD11, and TD31
Genes (869): AANAT, ABCA3, ABCB6, ABCD2, ABCG1, ABHD1, ABR, ABRAXAS2, ABTB2, ACE, ACO2, ACP5, ACR, ACSBG1, ACSL1, ACSL6, ACSS1, ACTL6B, ADAMTSL2, ADAP1, ADCY2, ADCY5, ADCYAP1, ADGRB2, ADPRHL1, ADRA1A, ADRA2A, AGT, AIF1, AJM1, AKIRIN2, AKR1C1, AKR1C2, ALAS1, ALDOB, ALDOC, ALKBH5, ALOXE3, AMER3, AMN1, AMZ2, ANK3, ANKRD13A, AOC2, AOC3, AP3B2, APH1A, APOOL, AQP1, ARC, ARFGEF3, ARHGAP20, ARHGAP44, ARHGEF4, ARHGEF6, ARL8A, ARPP21, ASB8, ASIC3, ASXL3, ATCAY, ATG9A, ATP10B, ATP1A3, ATP1B1, ATP1B2, ATP23, ATP2B2, ATP2B3, ATP6V1B1, ATP6V1G2, ATP8A2, AURKC, AVIL, AVL9, B3GAT2, BAHD1, BCL11A, BCL11B, BCL2L13, BEX5, BLOC1S6, BMP8B, BORCS5, BRINP3, BRSK1, BSDC1, BSN, BTNL9, C10orf90, C11orf87, C15orf61, C16orf89, C17orf67, C19orf38, C19orf73, C1QL1, C1QL3, C1QL4, C1QTNF5, C1R, C1orf115, C1orf162, C1orf54, C22orf42, C2orf76, C2orf80, C4A, C4B, C6orf136, C6orf62, CACNA1B, CACNA1D, CACNA1E, CACNA1I, CACNA2D2, CACNB1, CACNG2, CACNG3, CACNG5, CALB2, CALCA, CAMK1D, CAMK2B, CAPN14, CAPN5, CARMIL2, CARMIL3, CBX4, CC2D1A, CCDC33, CCDC62, CCK, CCL18, CCNB3, CCNI, CCSAP, CD163L1, CD177, CD27, CD5, CD6, CD72, CD8A, CD9, CDH23, CDHR1, CDHR5, CDK5R1, CDK5R2, CEBPA, CELF4, CELF6, CEP72, CERS6, CFAP68, CFI, CHAT, CHRM2, CHRNA2, CHRNE, CHST1, CKM, CLCN6, CLDN2, CLDN5, CLDND2, CLGN, CLK3, CLMB, CMAS, CNGB1, CNOT6L, CNTN5, CNTNAP1, CNTNAP4, CNTNAP5, COG1, COL21A1, COLEC11, COX18, COXFA4L2, CPEB3, CPLX1, CPLX3, CRTAC1, CRY2, CSF3R, CTU1, CX3CL1, CYP11A1, CYP21A2, CYP2E1, CYP2W1, CYP3A43, CYRIA, DACT3, DBP, DCN, DCT, DCUN1D2, DDC, DDN, DDRGK1, DEGS2, DGKE, DGKK, DHX58, DISP2, DLGAP3, DMBX1, DMTN, DNAH10, DNAJA4, DNAJC25, DNAJC25-GNG10, DND1, DNM3, DOC2B, DOCK6, DOK5, DPF3, DPH1, DTWD2, DUOXA1, DUSP2, DUSP26, DUSP7, DUSP8, DVL1, DYNC1I1, DYTN, EAF2, ECHDC2, EEIG1, EIF1, EIF1B, ELFN2, ELMOD1, EML6, ENG, ENO2, ENOX1, EPAS1, EPB41L1, EPHA10, EPHA5, EPHA6, EPHA8, EPX, ETFBKMT, EVX1, EVX2, EXOC3L1, F12, F8A2, F8A3, FAM107A, FAM13C, FAM163B, FAM168A, FAM209A, FAM20C, FAM219A, FAM241B, FAM43B, FBXL16, FBXO41, FBXO6, FCRLB, FERMT3, FICD, FLRT1, FMNL1, FOXO6, FSTL4, FSTL5, FUT6, FZD9, GABARAP, GABBR2, GABRG2, GABRR1, GAD1, GALNT14, GALNT9, GASK1A, GCNT7, GDA, GDAP1L1, GDI1, GDPD5, GEM, GLB1L3, GLIS2, GNA11, GNA14, GNG2, GNG3, GNL1, GNRH1, GOLGA7B, GOSR1, GP1BA, GP1BB, GPD1, GPR12, GPR156, GPR158, GPR179, GPR26, GPR37L1, GPR85, GPRIN3, GRB7, GRIA2, GRIA4, GRID1, GRIK2, GRIK3, GRIN2A, GRIN2C, GRM6, GRM8, GSE1, GUK1, GZF1, GZMM, H2AC18, H3C15, HAP1, HCN2, HECW1, HERC3, HERC5, HERC6, HES7, HEY1, HHATL, HID1, HIVEP2, HKDC1, HLA-DMB, HLF, HMSD, HORMAD2, HPCA, HPCAL1, HPCAL4, HPGD, HRK, HS3ST3B1, HSBP1L1, HSD11B1, HSFX2, HSPA1A, HSPA6, HTR2C, HYPK, ICA1, IDH3A, IGFALS, IGSF22, IGSF8, IKZF3, IL10RA, IL13RA2, IL34, IMPG2, INA, INHBB, INKA2, INSRR, INSYN1, IQCF1, IQSEC1, IQSEC3, IRF2, IRF5, IRX6, ISLR, ITGB4, JAKMIP3, JMJD6, JUN, KANK3, KCNA2, KCNA5, KCNAB1, KCNB2, KCNC2, KCND3, KCNE4, KCNH2, KCNH4, KCNIP3, KCNJ13, KCNJ3, KCNJ9, KCNK3, KCNN3, KCNQ3, KCNT1, KCTD13, KCTD8, KIAA0319, KIF12, KIF21B, KIF5C, KLF10, KLHL1, KLHL26, KLHL6, KLK1, KLK10, KLK14, KLK4, KRTAP5-1, KRTAP5-2, KRTAP5-4, KSR2, KTI12, L1CAM, LAMA2, LBH, LCN12, LDB1, LDOC1, LENG9, LHFPL4, LIN7A, LMAN1L, LMO2, LONRF2, LPAR5, LRFN5, LRRTM2, LUZP2, LYPD3, LYRM7, LYSET, LYSMD2, LYST, MAB21L1, MAB21L2, MACROD1, MADCAM1, MAMSTR, MANEAL, MAP1B, MAPK8IP1, MAPT, MARK4, MASP1, MAT1A, MATN1, MAX, MBD1, MCF2, MCOLN1, MED19, MESP1, MFRP, MGLL, MLC1, MLIP, MLXIPL, MMD2, MOB3B, MON1A, MON1B, MON2, MORN4, MPC2, MPP1, MPZL2, MRPL2, MRPS6, MSANTD1, MT3, MTSS2, MX1, MXD1, MYH7, MYO1D, MYO5A, MYO7A, MYT1L, N4BP2L1, NALCN, NANOS3, NAPB, NAT16, NCAM1, NCCRP1, NDNF, NDRG4, NDUFB4, NDUFS7, NDUFV1, NDUFV3, NEURL1, NEUROD2, NEXMIF, NFAM1, NHLH2, NHLRC1, NHSL2, NMNAT2, NMNAT3, NOS1, NOXO1, NPAS2, NPM2, NPPC, NPRL2, NR1D1, NR1H2, NR3C2, NR5A2, NRCAM, NRG1, NRSN1, NRXN1, NTNG2, NTSR1, NUDT17, NUMBL, NWD1, NXPH4, OLFM1, OLFM2, ONECUT3, OSBP2, OSBPL7, OSGIN1, OVOL1, OXR1, P2RX7, PABPC1L2A, PABPC1L2B, PACSIN1, PALM, PARM1, PARP12, PARP3, PCBD1, PCBP3, PCDH1, PCDHB14, PCLO, PCP4L1, PCSK1N, PDCD2L, PDGFRA, PDHX, PEAK3, PER1, PGAP4, PGBD5, PHF1, PHPT1, PIANP, PID1, PIGH, PIP4P1, PIRT, PITPNM3, PIWIL2, PKD1, PLA1A, PLEKHH3, PLVAP, PLXNA4, PLXNB3, POLE4, PORCN, POU6F1, PPARGC1A, PPEF1, PPFIA3, PPP1R13B, PPP1R15B, PPP1R1B, PPP1R35, PPP1R3E, PPP2R2C, PRDM8, PREPL, PRL, PRLHR, PRND, PRPH, PRRT1, PRRT4, PSD2, PTCH2, PTGER3, PTGFR, PTP4A3, PTPN23, PTPN3, PTPRG, PWWP2B, PXK, R3HDM2, RAB17, RAB33A, RAB39B, RAB3A, RAB3C, RAB4B, RAB5B, RAMP1, RAMP3, RAP1GAP, RASGRF1, RASSF5, RBFOX3, RBSN, RCAN2, REEP1, RELL2, REPS2, RET, RGCC, RGMB, RGR, RGS7BP, RGS8, RHCE, RHCG, RILP, RIPOR2, RNF112, RNF150, RNF208, RNMT, RPH3A, RRP8, RTBDN, RTL5, RTN1, RTN4, RUNDC3A, RUSF1, RYBP, SAMD10, SAXO5, SCFD2, SCN3B, SCNN1A, SCRT2, SCTR, SEC11C, SEL1L2, SEMA3F, SERPINF2, SEZ6, SEZ6L, SFMBT2, SFRP5, SH3GL2, SHANK2, SHISA7, SHISAL1, SHOX, SHOX2, SIAH3, SIDT1, SLC15A2, SLC17A6, SLC17A7, SLC18A1, SLC18A3, SLC1A2, SLC22A15, SLC24A4, SLC25A28, SLC25A44, SLC28A3, SLC30A2, SLC30A3, SLC30A4, SLC30A8, SLC32A1, SLC35D3, SLC37A2, SLC38A3, SLC3A1, SLC4A10, SLC4A5, SLC5A2, SLC5A3, SLC6A1, SLC6A20, SLC6A5, SLC8A1, SLC9A2, SLCO1B3, SLCO1C1, SLITRK3, SMAP1, SMAP2, SMIM29, SMIM43, SMPD3, SNAP25, SNAP91, SNCAIP, SNCB, SNCG, SNTG1, SNTN, SORCS3, SPHKAP, SPINK13, SPIRE1, SPMIP8, SPNS2, SPNS3, SPTBN4, SRMS, SRPK3, ST3GAL4, ST6GALNAC4, ST8SIA3, STAT5A, STK32A, STMN4, STRA6, STUM, STX19, STX1A, STXBP1, SUSD4, SV2B, SVIP, SVOP, SYNGR3, SYNJ1, SYT14, SYT16, TACR3, TAGAP, TAOK3, TARS3, TAS2R5, TATDN3, TBC1D17, TBC1D25, TBCC, TBX2, TCP10L, TCP11, TDRKH, TENM1, TERF2IP, TESK1, TFAP2E, TFCP2L1, TFEB, TFR2, TGDS, TGM1, THRA, THSD4, TIMM10B, TINCR, TLE2, TLE5, TLE6, TLR9, TMCC1, TMEM108, TMEM132E, TMEM163, TMEM176A, TMEM176B, TMEM198, TMEM229B, TMEM62, TMEM72, TMEM86A, TMOD2, TMPRSS15, TNPO2, TNR, TOB1, TP53AIP1, TP53INP2, TP53RK, TRIB1, TRIM4, TRIM67, TRIM7, TRIM8, TRMT112, TRPC6, TRPV6, TSHZ3, TSKU, TSLIG2, TSPAN7, TSPEAR, TTC9B, TTLL11, TTR, TUBG2, TYR, TYW1, UBE2D4, UBE2QL1, UBQLN2, UPK3A, UQCC4, UQCC6, USH1C, USH1G, USP15, USP18, USP2, USP36, UTF1, VAMP2, VAPA, VAX2, VEGFA, VEGFB, VPREB3, VSTM2A, VSTM2B, VWA5B2, VWA7, WDR24, WDR87, WFIKKN2, WHAMM, WNT10A, XDH, XKR9, ZBTB11, ZBTB7C, ZFPL1, ZFYVE16, ZNF157, ZNF174, ZNF213, ZNF263, ZNF304, ZNF324B, ZNF34, ZNF442, ZNF506, ZNF512, ZNF554, ZNF57, ZNF581, ZNF598, ZNF648, ZNF665, ZNF77, ZNF774, ZNF800, ZNF804A, ZNF843, ZSWIM3, ZSWIM8, ZZEF1

Column: mmc7.xlsx-Tab_a-orange
Caption: are enriched in DEGs for MONs versus ORGs at one or more time points (**Table S6**)  Table S6. WGCNA Analysis in MON and ORG Samples at TD2, TD11, and TD31
Genes (122): ADAM22, ADAMTS2, AMBN, ANKH, ANKRD9, ASAH2B, ASIC2, BASP1, BRME1, CCDC183, CLCN1, CMTM8, CNNM1, CREG2, CRYGD, CTRL, DACT1, DCLK3, DIPK1C, DLGAP2, DLGAP4, DNAJB5, DRD1, EIF3H, EMX1, EOMES, ESRRA, F7, F8, FAM78B, FAT4, FGD3, FOS, FOXF1, FUT9, GABRA4, GABRQ, HDAC9, HEY2, HOPX, HOXA3, HOXA4, HOXB2, HOXB3, HOXB4, HOXB5, HOXC5, HOXD3, HOXD4, IGSF11, INO80C, INPP5J, ITPKA, KCNF1, KCNN2, KIF3C, LRFN1, LRRC8D, LRRCC1, LRRN1, MCMDC2, MEF2C, MEGF10, MPPED1, MTUS2, MZT2B, NACA, NEUROG2, NFYA, NPTX1, NR2E1, NTS, NUDT3, OTOL1, P2RX5, PCDH11Y, PCSK1, PDYN, PHEX, PHOX2B, PIK3R2, PMP2, POLR2J2, POLR2J3, PRDM13, PRELID3A, PRKG2, PTCHD1, PTGS1, PTH2R, PTPRQ, QDPR, RADX, RASA4, RASA4B, RASGRP1, RFX8, RORB, SCN4B, SHISA3, SLC6A11, SLCO1B1, SLCO2A1, SOX9, SPDYE6, SSR2, SUMF1, SYNPR, TAC3, TAS1R3, TBR1, TMC1, TMPRSS13, TOX2, TRIB2, TTC9, UPK3BL1, VSNL1, VSX1, WIPF3, WNT7A, XIRP2

Column: mmc7.xlsx-Tab_a-yellow
Caption: are enriched in DEGs for MONs versus ORGs at one or more time points (**Table S6**)  Table S6. WGCNA Analysis in MON and ORG Samples at TD2, TD11, and TD31
Genes (916): ABCB4, ABCB7, ABHD17B, ABHD17C, ABI2, ACER3, ACP4, ACRV1, ACVR2B, ADAMTS18, ADAMTS20, ADAMTS9, ADD1, ADD2, ADGRA3, ADH4, ADH6, ADISSP, ADM5, ADNP, ADNP2, ADO, AFDN, AFG2B, AGO1, AIFM2, AKNAD1, AKR1D1, ALG10, ALOX12B, AMBP, AMER1, ANAPC15, ANGPTL2, ANKRD13B, ANKRD34B, ANKRD35, ANP32A, AP1AR, APBA2, APCDD1, APEH, APEX1, ARF5, ARG2, ARHGAP15, ARHGAP32, ARHGAP33, ARHGEF19, ARHGEF26, ARK2C, ARL5B, ARNT2, ARRB2, ARX, AS3MT, ASAP2, ASAP3, ASIP, ASRGL1, ATG4D, ATP5F1C, ATP5MF, ATP5MF-PTCD1, ATXN10, ATXN7, AUNIP, B3GALNT1, B3GAT1, BAHCC1, BAIAP2L1, BCL2L14, BCL9, BCORL1, BDP1, BEND3, BEND4, BID, BMP2, BMPR1B, BPTF, BRD3, BRD7, BRPF1, BUD13, C2orf72, C4orf51, C5, C5orf34, CABLES2, CACNA1A, CACNG4, CACTIN, CALHM2, CALML4, CALN1, CAMKK2, CAMKV, CAMSAP1, CAPRIN1, CARHSP1, CARM1, CBFB, CBX2, CBX5, CCDC117, CCDC14, CCDC177, CCDC22, CCDC25, CCDC59, CCDC85C, CCDC88A, CCNE2, CCNJL, CD101, CD2BP2, CD37, CD74, CDC14A, CDC23, CDC25B, CDK17, CDK2AP1, CDK4, CDK8, CELF1, CEMIP2, CENPB, CENPC, CENPT, CENPV, CEP15, CEP68, CHAMP1, CHD1, CHD7, CHRAC1, CHRDL1, CHRDL2, CHST10, CHST2, CHTOP, CITED1, CKB, CLASP1, CLVS1, CMTM3, CNFN, CNTNAP3, CNTNAP3B, CNTROB, COA8, COL10A1, COL4A6, COMMD10, COPS7B, COQ2, CORO1A, CPAMD8, CPB2, CPNE1, CRAMP1, CRCP, CRH, CRIP3, CRKL, CROT, CSMD2, CSTF3, CTBP2, CTCF, CTDSPL2, CTTNBP2, CWC22, CYP19A1, CYP26A1, CYP27C1, CYREN, DBN1, DBR1, DCAF1, DCAF15, DCHS1, DCHS2, DCLRE1C, DENND11, DGCR2, DGUOK, DHPS, DHX38, DHX9, DKKL1, DLG3, DLK2, DLL1, DMAC2, DMD, DMRTA2, DNMT3B, DNPH1, DOCK7, DOLPP1, DPP10, DPP3, DPY19L3, DPYSL2, DPYSL4, DPYSL5, DRP2, DTX4, DUSP12, DYNC1LI1, DYNLL2, EBPL, EFNA2, EFNA4, EFNB1, EFNB2, EHMT1, EIF1AX, EIF4G2, EIPR1, ELMO1, ELOVL2, EMSY, EMX2, ENHO, EPB41, EPB41L5, EPHA4, ESR2, ESRRB, ETAA1, ETNK1, ETNPPL, ETV1, EWSR1, EXO5, EXTL3, F13A1, FAAP20, FAM117B, FAM131B, FAM168B, FAM185A, FAM32A, FAM53C, FAM76B, FANCC, FAXC, FBN3, FBXL19, FBXO17, FEM1A, FEZF1, FEZF2, FGFR3, FIGNL1, FLVCR1, FN3KRP, FNBP1L, FOXN2, FOXO3B, FRAT1, FRMD4B, FSAF1, FSD1, FUBP1, FUS, FXN, FXYD6, FYN, FZD3, FZD7, GABBR1, GABRG3, GALNT13, GALNT16, GAREM1, GAREM2, GBP4, GCNT2, GGT7, GLB1L2, GLDC, GLDN, GLI3, GLRA2, GLYATL1, GLYATL2, GPATCH2L, GPC2, GPM6B, GPR153, GPR161, GPSM2, GREB1L, GRIP1, GRIP2, GRK6, GRM3, GSTM3, GTF2I, H1-10, H2AZ2, H3-3A, HACE1, HAUS3, HBG2, HCN4, HDAC3, HDGF, HDX, HES5, HES6, HEYL, HIF1AN, HILPDA, HINT1, HIP1, HIRIP3, HMG20A, HMG20B, HMGB3, HMGN2, HNRNPA0, HNRNPA1, HNRNPA3, HNRNPC, HNRNPCL1, HNRNPDL, HNRNPH3, HNRNPK, HNRNPL, HNRNPLL, HNRNPR, HPF1, HPSE2, HS6ST1, HS6ST2, HSPBAP1, HUNK, HYLS1, ICE2, IDH3B, IGDCC3, IGFLR1, IKZF1, ILDR2, ILF3, ING1, ING3, INTS8, IRGM, IRX1, IRX3, JARID2, JRK, KANSL3, KAT7, KATNBL1, KCNAB3, KCNC1, KCNH5, KCNJ14, KCNK2, KCNQ2, KDM1A, KDM4A, KDM8, KHDRBS1, KIAA1143, KIAA1549L, KIAA1586, KIAA1958, KIF13B, KIF1B, KIF7, KLHDC8A, KLHL10, KLHL23, KLHL25, KLHL42, KMO, LAS1L, LCLAT1, LCMT2, LEF1, LEMD1, LENG1, LEPROTL1, LFNG, LGI2, LGR5, LHX2, LIG3, LIMD1, LIMD2, LIN54, LIPE, LMBR1, LNP1, LPAR2, LPAR4, LPAR6, LPCAT4, LRP6, LRRC20, LRRC40, LRRC8B, LRRK2, LSM2, LSM7, LUC7L2, LYRM4, MACROD2, MACROH2A1, MACROH2A2, MAD2L1BP, MAML1, MAP2K3, MAP3K4, MAPKAPK3, MARCKS, MARCKSL1, MAT2A, MAT2B, MATR3, MBD3, MBTD1, MED4, MEMO1, METTL2B, MEX3A, MEX3B, MEX3D, MFAP2, MFSD2B, MIEF1, MIIP, MIOS, MMD, MMEL1, MPHOSPH9, MPRIP, MRGBP, MROH9, MRPL16, MRPL39, MRPL50, MRPS31, MRPS34, MRTFA, MSL2, MTA1, MTA2, MTCL1, MTCL2, MYCL, MYCN, MYD88, N4BP2, N4BP3, NAA16, NAALADL1, NAP1L1, NAT10, NCAPH2, NCOA5, NCOR1, NDUFB11, NDUFS6, NECTIN1, NELFB, NEO1, NEURL1B, NFKBIE, NFRKB, NFS1, NFYB, NHLRC2, NIN, NIPBL, NIPSNAP1, NKAIN1, NLGN3, NLGN4X, NMU, NOL12, NOP53, NOTCH1, NOTUM, NPAT, NRARP, NRM, NSD2, NSL1, NSMCE4A, NT5C, NT5C3A, NT5C3B, NUBP1, NUDT10, NUDT11, NUDT21, NUP133, NUP210, NXT2, ODC1, OLIG3, P2RY1, PABIR3, PAFAH1B3, PAK1, PANK2, PANX1, PAX7, PBRM1, PBX1, PDCL, PDE3B, PDE6C, PDE9A, PDS5B, PDXP, PELI2, PEX26, PGA3, PGA4, PGA5, PHC2, PHETA1, PHF14, PHF6, PHIP, PHLPP1, PHLPP2, PIK3C2B, PIK3R3, PIP5K1A, PLAGL1, PLCB2, PLCG1, PLCXD1, PLEKHH1, PLEKHO1, PLPP7, PLXNA1, PMCH, PMF1, PMFBP1, PMS1, POGK, POGZ, POLDIP3, POLE3, POLN, POU3F3, PPHLN1, PPIH, PPM1E, PPM1N, PPP1R1A, PPP2R1A, PPP2R3A, PPP4R2, PREX1, PRIMA1, PRIMPOL, PRKAR2B, PRKRA, PRPF19, PRR19, PRXL2B, PSIP1, PTBP2, PTCD1, PTCH1, PTK2, PTMA, PTN, PTPN21, PTPRF, PTPRZ1, PUM2, PUS3, PXMP2, R3HDM1, RAB8B, RABL6, RAD54L2, RAE1, RAF1, RAN, RAPH1, RASSF2, RBBP4, RBBP7, RBFA, RBFOX2, RBM12, RBM15, RBM15B, RBM38, RBM8A, RBMX, RBMXL1, RBX1, RCC1L, RCE1, RCOR1, REC8, RESF1, RFC5, RFX4, RGMA, RGN, RGS12, RIOX1, RMC1, RNF122, RNF130, RNF138, RNF144A, RNF175, RNF24, RNF34, ROBO2, RPAIN, RPGRIP1, RPRD1B, RPS9, RRH, RSRC2, RTCB, RTN2, S1PR1, S1PR2, SAFB, SALL1, SALL2, SAP30, SAPCD2, SAYSD1, SBK1, SCMH1, SCN5A, SCUBE3, SEC14L1, SEC22C, SEC61A2, SEMA4C, SEMA5B, SETBP1, SETD6, SFMBT1, SFPQ, SFRP1, SFT2D3, SH2D4B, SH2D7, SHF, SHPRH, SIGIRR, SINHCAF, SIRPA, SIVA1, SKI, SLAIN1, SLC1A6, SLC23A1, SLC25A12, SLC29A4, SLC35B4, SLC39A10, SLC47A1, SLC47A2, SLC6A16, SMARCA4, SMARCA5, SMARCAD1, SMARCE1, SMCHD1, SMG6, SMPD4, SNN, SNRNP200, SNRPA1, SOCS6, SOD2, SOX1, SOX12, SOX13, SOX2, SOX21, SOX3, SOX5, SP4, SP8, SPCS2, SPIN4, SPINDOC, SPOUT1, SPTBN2, SRC, SREBF1, SREBF2, SRP9, SRSF10, SRSF12, SRSF2, SRSF3, SRSF4, SRSF9, SSX2IP, ST6GAL2, ST6GALNAC5, STMN1, STMN3, STX6, SUB1, SUFU, SUGP1, SUMO2, SUMO3, SUZ12, SVBP, SVOPL, SYNC, SYNE2, SYT10, SYT6, TAOK1, TATDN2, TBC1D16, TBCD, TBXAS1, TCERG1, TCF3, TCF7L1, TCF7L2, TCP11L1, TEAD2, TELO2, TENT4A, TEPSIN, TET1, TFAP2C, TFAP4, TFDP2, TGFBRAP1, TGIF2, THAP12, THOC1, THOC5, THOC6, TIAM1, TIMELESS, TKTL1, TMEM131, TMEM140, TMEM169, TMEM177, TMEM213, TMEM255A, TMEM39B, TMEM44, TMOD1, TMSB4Y, TNFRSF13C, TNFRSF1B, TOE1, TOP2B, TP53, TP53BP2, TP53I11, TRA2B, TRAF4, TRIM11, TRIM13, TRIM28, TRIM33, TRIM37, TRIOBP, TSLIG3B, TSPAN14, TSSK2, TSTD2, TTC4, TTLL2, TTPA, TUBA3D, TUBB1, TUBB2B, TUBB3, TUBGCP3, TWIST2, U2AF2, UBA1, UBA2, UBAC1, UBE2D1, UBE2G1, UBE2I, UBE2L3, UBE2L6, UBE2N, UBE2R2, UBL7, UBR5, UBTD2, UNC13B, UNG, UPF3B, UQCC5, USP10, USP39, USP49, USP7, VANGL2, VAT1L, VBP1, VCAN, VENTX, VIL1, VMA21, VPS4A, VPS72, WASF1, WASF3, WBP4, WDCP, WDR5, WNK3, WNT3, WNT7B, WNT8B, WTAP, YBX2, YEATS4, YLPM1, YTHDC2, YTHDF2, YWHAQ, ZBED4, ZBTB16, ZBTB34, ZBTB39, ZC3H13, ZC3H18, ZC4H2, ZCCHC14, ZCCHC3, ZDHHC6, ZFP1, ZFP69B, ZFP91, ZFR, ZIK1, ZKSCAN2, ZMIZ1, ZMYM4, ZNF101, ZNF114, ZNF138, ZNF180, ZNF195, ZNF200, ZNF202, ZNF22, ZNF253, ZNF256, ZNF273, ZNF276, ZNF281, ZNF286A, ZNF300, ZNF33A, ZNF345, ZNF35, ZNF354C, ZNF443, ZNF48, ZNF496, ZNF516, ZNF518B, ZNF530, ZNF532, ZNF551, ZNF562, ZNF589, ZNF595, ZNF607, ZNF618, ZNF639, ZNF649, ZNF675, ZNF678, ZNF681, ZNF689, ZNF692, ZNF697, ZNF708, ZNF71, ZNF710, ZNF738, ZNF749, ZNF778, ZNF827, ZNF90, ZNF92, ZNRF1, ZSCAN25, ZSCAN29, ZSCAN9

Column: mmc7.xlsx-Tab_a-purple
Caption: are enriched in DEGs for MONs versus ORGs at one or more time points (**Table S6**)  Table S6. WGCNA Analysis in MON and ORG Samples at TD2, TD11, and TD31
Genes (595): AARD, ABCA12, ABI3, ACAA2, ACO1, ACOT9, ACSL4, ACTA1, ACTA2, ACTBL2, ACTC1, ACTG2, ACTN1, ACTN4, ACTR2, ACTR3, ADAM19, ADAM9, ADAMTS12, ADAMTS16, ADARB1, ADGRF4, ADGRL4, ADSL, ADTRP, AEN, AFP, AGFG1, AHNAK, AHR, AJUBA, AKAP12, AKAP5, ALDH18A1, ALPK2, ALS2, AMOTL1, AMOTL2, ANGPT1, ANKRD1, ANKRD45, ANO6, ANXA2, ANXA5, AP2M1, AQP7, ARHGAP29, ARHGDIB, ARHGEF5, ARL4C, ARPC1B, ARSB, ARSI, ARSJ, ASCC3, ATF3, ATP1A1, AXL, AZIN1, B4GALT1, BAG2, BATF3, BAX, BLOC1S5, BMAL2, BMP4, BMP7, BOK, C12orf75, C3orf52, C5orf46, C9, CALD1, CALHM5, CALR, CAP1, CAPN12, CAPN2, CAPNS1, CAV1, CAV2, CAVIN1, CAVIN2, CBR4, CCDC80, CCL2, CCN1, CCN2, CCT7, CD109, CD151, CD248, CD2AP, CD38, CD40, CDC42, CDC42EP2, CDC73, CDCP1, CDH13, CDH6, CDK6, CDKN2A, CDKN2B, CDV3, CEACAM21, CERS2, CHMP7, CHRNA9, CHST14, CLDN22, CLDN6, CNN1, COL11A1, COL12A1, COL4A1, COL4A2, COL8A1, COTL1, CREB3L2, CRIM1, CRISPLD1, CRK, CSRNP1, CSRP1, CTNND1, CTSV, DAB2, DDAH1, DDX21, DENND10, DGKA, DKK2, DNAJB1, DOCK2, DRAM1, DSC3, DSP, DST, DSTN, DUSP1, DUSP10, DUSP14, ECE1, EDN1, EGFR, EHD1, EHD4, EIF2S2, EIF5AL1, EIF5B, EIF6, ELK3, EMILIN2, EMP1, ENTPD4, EPHA2, EPS8, ERGIC1, ERI1, ERICH5, EXT1, EZR, F2RL2, FADD, FARP1, FAS, FAT1, FBLIM1, FBXL5, FBXO22, FDXR, FERMT1, FERMT2, FHL2, FLG, FLNA, FLNB, FN1, FNDC1, FNDC3B, FOSL1, FOSL2, FOXC2, FOXF2, FOXL1, FOXL2, FOXO1, FRMD6, FRMD8, FSTL1, FUOM, FZD4, GADD45B, GALE, GARIN1B, GASK1B, GCH1, GCNT4, GCSAM, GDF6, GFPT2, GFRA1, GLIPR1, GLIPR2, GLRX2, GNG11, GNG12, GPA33, GPR17, GPR87, GREM1, GRPR, GRSF1, GSC, GSPT1, GSTP1, HAPLN3, HBEGF, HEG1, HIF1A, HIVEP1, HIVEP3, HS3ST1, HSPA2, HSPA4, HSPD1, HSPG2, HTATIP2, ICOSLG, IER5L, IGF1R, IGF2R, IGSF10, IKBIP, IKBKE, IL11, IL13RA1, IL1A, IL1R1, IL1RAP, IL31RA, IL4R, IL6R, ILRUN, INSYN2B, IQGAP1, ITGA1, ITGA11, ITGA5, ITGAV, ITGB1, ITGB5, IVNS1ABP, JPH1, JPH2, KBTBD8, KCTD20, KDR, KIAA1217, KIF1C, KIFC3, KIRREL1, KLF3, KLF6, KLHL20, KLHL5, KPNA1, KPNA6, KRR1, KRT18, KRT8, KRT80, LAMC1, LAMC2, LATS2, LAYN, LDLRAD2, LDLRAD3, LGALS1, LIMA1, LIMK2, LIMS1, LIMS2, LIMS3, LMCD1, LOXL2, LPGAT1, LPP, LRRC15, LRRC32, LTBP2, LYN, MACF1, MAFK, MALT1, MAMDC2, MAN2A1, MAP3K14, MAP3K7CL, MAP4, MAPKAP1, MATN2, MATN3, MCL1, MCTP1, ME1, MFAP5, MLPH, MME, MMP16, MPP4, MRGPRF, MSN, MSRB3, MT2A, MTAP, MTHFD1L, MUC19, MYADM, MYH9, MYL12A, MYL4, MYL6, MYL7, MYL9, MYO1C, MYO7B, MYOF, MYOZ3, NABP1, NACC2, NEBL, NECAP1, NEDD9, NEK6, NEXN, NFE2L3, NFKBIZ, NIBAN2, NIP7, NIPAL4, NLN, NMT1, NOC3L, NOX4, NPAS4, NPPB, NRAS, NRK, NT5C2, NTAN1, OGFRL1, OLFML1, OLFML2A, OR2W3, OVCH2, OXCT1, OXTR, P2RY12, P2RY2, P3H2, P4HA3, PACS1, PACSIN3, PALLD, PALM2AKAP2, PALS1, PAPPA, PAPSS1, PARVA, PAWR, PCGF5, PCNX1, PCSK5, PCSK7, PCYT2, PDCD10, PDGFB, PDGFRB, PDIA3, PDIA4, PDLIM1, PDLIM2, PDLIM7, PDPN, PEAR1, PELO, PHACTR2, PHLDB2, PI15, PICALM, PKIG, PLAT, PLAU, PLCG2, PLEKHG3, PLEKHG4B, PLIN3, PLK2, PLOD3, PLS1, PMP22, POFUT1, POLR2B, POLR3C, PPFIBP1, PPM1J, PPME1, PPP1R18, PRDX6, PRKAG2, PRKCI, PRR16, PRR5L, PRRG1, PRSS23, PRXL2A, PSMB7, PSMD1, PSMD4, PSORS1C1, PTAR1, PTCHD4, PTGER4, PTPN14, PTPRJ, PUM3, PWWP3B, PYGL, RAB31, RAG1, RAI14, RAPGEF3, RASL11B, RASSF3, RASSF8, RBM20, RBMS1, RDX, REXO2, RGL1, RGS5, RHOA, RHOC, RHOG, RIC1, RIN3, RIPK2, RNF217, RNPEP, RPE, RSPO4, RTL1, S100A10, S100A11, S100A16, S1PR5, SBF2, SC5D, SCO1, SDAD1, SDC2, SDF2L1, SELENOI, SELPLG, SEMA3D, SERPINE1, SH2D4A, SH3BP4, SH3D19, SH3RF2, SHC1, SHROOM3, SLC19A1, SLC2A14, SLC2A3, SLC35D2, SLC35F2, SLC35G1, SLC6A12, SLN, SMAD2, SMAD6, SMC5, SMCO4, SMTN, SNAI2, SOCS3, SORBS2, SOWAHC, SPATS2L, SPP1, SPSB1, SPTB, SPTBN5, SPX, SRD5A3, SRGAP2, SRPX, SRPX2, SSR3, STAM, STAMBPL1, STK10, STK17B, STK38L, STXBP6, STYX, SUGT1, SUSD5, SWAP70, SYDE2, SYNPO, SYTL2, TAGLN, TAGLN2, TBK1, TBX4, TCTN3, TEAD1, TFEC, TGFB1I1, TGFB2, TGM2, THBD, THBS1, TIGAR, TLL1, TLN1, TLN2, TLR4, TM4SF18, TMC6, TMEM184A, TMEM43, TMEM92, TMOD3, TMTC3, TNFRSF10A, TNFRSF12A, TNFRSF9, TNFSF4, TNS3, TOR1A, TPM1, TPM2, TPM4, TPRG1, TRAM2, TRAPPC3L, TRIM32, TRIM58, TRIML2, TRIP6, TTC7A, TUBB6, TXNDC5, TXNDC9, UACA, UBE3C, UBFD1, UBR4, UGT3A2, UPP1, USP14, USP46, UTRN, UXS1, VAMP3, VANGL1, VASN, VASP, VCL, VGLL3, VIM, VKORC1L1, VPS26A, WASF2, WASHC4, WASHC5, WDR1, WDR41, WLS, WWC2, WWC3, WWTR1, ZBED11, ZBTB38, ZDHHC16, ZMPSTE24, ZNF217, ZNF561, ZNHIT6, ZYG11A
